Paper: PMC3827295
Source: Rummagene, which extracts columns of genes from supplementary tables. Genes are given as human symbols even where the study used another organism, and not in the table's order.

Column: pone.0079120.s006.xls-Endogenous_targets-HUGO-ID; pone.0079120.s010.xls-TaqMan-Unnamed_0; pone.0079120.s010.xls-Illumina_RNA-Sequencing-Unnamed_0
Caption: **Dataset S1**  Reagent design. (XLS)  Click here for additional data file
Genes (149): ABCB11, ABCB6, ABCC11, ABCC4, ABCD2, ABCG5, ACTB, ADM, ADORA2B, ANXA13, ANXA5, AOX1, APC, ATP1A2, ATP6AP1, BACH2, BAG1, BCL2A1, BIRC2, CCN1, CD180, CD80, CDH1, CDK17, CDK8, CDKN1A, CIRBP, CTNNB1, CYP1A1, CYP2C9, CYP2F1, CYP3A4, CYP3A7, DAD1, DAP, DEFB125, DLGAP5, DPP4, DPYD, DRD5, DUSP3, E2F2, EDN1, EGF, EIF2AK3, EIF4G2, ELAVL1, ELAVL4, ERBB4, ERCC3, FAM107A, FGF9, FOXA1, FPGT, FURIN, G6PD, GAPDHS, GGH, GSTP1, GSTT1, ICAM3, IGF2, IGF2R, IGFBP1, IL13, IL18R1, IL1B, IL1R1, IL36A, IL36G, IL4R, IL6, IRF6, JAK2, JAK3, JUN, JUNB, KCNS3, KIT, KRT24, LTA, LYPLA2, MAP2K6, MAP3K14, MAP3K5, MAP3K8, MDM2, MDM4, MECOM, MGMT, MLEC, MMP1, MMP2, MMP21, MMP7, MMP9, MYB, MYC, NKAIN1, NR2C2, NUDT11, PCLAF, PDGFRA, PICALM, PLXNC1, POU1F1, POU6F2, PPIF, PPP1CC, PPP6C, RAB11A, RAB30, RAB32, RAB38, RAD21, RAD51, RAD52, REV1, RNF10, RPL3L, S100A12, S100A8, SCGB2A2, SELE, SERPINB7, SOX15, STAT1, STAT4, STMN2, STMN4, TFE3, TFRC, TGFBR2, TGOLN2, TLE5, TNFAIP1, TNFAIP3, TP53, TP73, TRAF1, TRAF4, WNT1, ZKSCAN8, ZNF101, ZNF140, ZNF225, ZNF350, ZNF557, ZSCAN32
